Gene lists read by software from the paper's tables and supplementary files (Rummagene). Names were converted to human gene symbols, whatever the organism studied; row order is not kept.

Genes (5): H1-0, HMX1, HSPB8, RLN2, SPECC1
Column: v1.xml-Table_2-Unnamed_12

Paper: PMC2556306
